Paper: PMC3885821
Gene lists read by software from the paper's tables and supplementary files (Rummagene). Names were converted to human gene symbols, whatever the organism studied; row order is not kept.

Column: v1.xml-Table_1-Coverage
Genes (12): BIRC5, CAMK2B, CENPI, CIB3, ELP1, KIF11, MAP4K1, MAPK12, MASTL, SF3A2, UCK1, WEE1

Column: v1.xml-Table_3-Coverage
Genes (7): DUT, ELP1, MASTL, NME3, PKN1, PPP1R12C, PSMA4

Column: v1.xml-Table_4-Coverage
Genes (13): CDK11B, ELP1, KRAS, MASTL, MCM6, MYB, NR2F1, PI4KA, SELENOS, SENP5, SNRPC, TAF10, USP39

Column: v1.xml-Table_6-Coverage
Genes (19): CHEK1, CSNK1E, DDX21, DYNC1H1, EIF2B3, ELP1, LSM4, MASTL, NACA, PSMD4, RPA2, RPL7, RPS15, RPS25, RPS8, RPS9, SRSF2, TUBB, USP39
